Paper: PMC13796613
Source: Rummagene, which extracts columns of genes from supplementary tables. Genes are given as human symbols even where the study used another organism, and not in the table's order.

Column: 13402_2026_1287_MOESM18_ESM.xlsx-Sheet1-Supplemental_Table_5_Top_10_upregulated_and_downregulated_genes_in_PI_TLS_spots_compared_with_TB_TLS_spots
Genes (16): DMBT1, CLDN18, CA3, S100A8, DPT, MMRN1, SCGB1A1, LAMC3, HLA-DQA2, TMEM255A, HAMP, FCN3, HP, SPP1, NBPF11, SFN
